Paper: PMC6016219
Source: Rummagene, which extracts columns of genes from supplementary tables. Genes are given as human symbols even where the study used another organism, and not in the table's order.

Column: ECAM2018-2629565.nxml--Gene
Caption: synthesized by Sangon Biotech (Shanghai) Co., Ltd. (China), and the sequences were listed in **Table 2**  Primer sequences used for qRT-PCRGAPDHIL-2IFN-γIL-4IL-5IL-10IL-13
Genes (6): GAPDH, IL10, IL13, IL2, IL4, IL5
